Source: Rummagene, which extracts columns of genes from supplementary tables. Genes are given as human symbols even where the study used another organism, and not in the table's order.

Genes (5): CTNNBL1 DBT NPC1 PRTN3 GTF2IRD1
Column: molecules-29-04938.nxml-Table_2-LOHCs

Paper: PMC11510432
